Paper: PMC13566705
Gene lists read by software from the paper's tables and supplementary files (Rummagene). Names were converted to human gene symbols, whatever the organism studied; row order is not kept.

Column: v1.xml-Table_4-Homolog
Genes (7): CBR1 NQO1 CES1 CES2 POR CBR3 CBR4
